Source: Rummagene, which extracts columns of genes from supplementary tables. Genes are given as human symbols even where the study used another organism, and not in the table's order.

Genes (223): ACTR2, AGO4, AGTR1, ANAPC16, ANXA2, APAF1, APC, ARFIP1, ARID2, ARL15, ARL6IP5, ARMC2, ARPC3, BACH1, BCL6, BRPF3, C3orf18, CAB39, CARD11, CARHSP1, CASP3, CBR4, CCDC82, CCN1, CCND1, CCND2, CD68, CDC40, CEBPB, CEP41, CEP83, CHD9, CIAPIN1, CKAP5, CLDN1, CSF1R, CSNK1A1, CXCL8, CYP2U1, DCUN1D2, DET1, DHX40, DOCK1, E2F2, EDN1, ETS1, EXOSC2, FADD, FAM135A, FAM177A1, FAM199X, FAM91A1, FBXW7, FGF7, FLI1, FOS, FOXO3, FYRD1, GABARAPL1, GATM, GCFC2, GCSAM, GOLT1B, GPM6B, HAL, HBP1, HERC4, HIF1A, HIVEP2, HOMEZ, ICAM1, IFNGR1, IFT38, IKBKE, IL13RA1, IL17RB, INPP5D, INPP5F, INTS6, JADE1, JARID2, JCHAIN, JUN, KBTBD2, KDM3A, KLHL5, KRAS, KRCC1, LCORL, LDOC1, LIN7C, LNX2, LRIF1, LRRC59, MAFB, MAP3K10, MAP3K14, MAPK13, MAPK14, MARF1, MASTL, MATR3, MBNL3, MCM8, MECP2, MEF2A, MEIS1, MITF, MLH1, MMP16, MORC3, MRPL18, MRPS27, MSH2, MSH6, MSI2, MTNAP1, MXI1, MYB, MYBL1, MYC, MYD88, MYLK, MYO10, MYO1D, NARS1, NFATC2IP, NFKB1, NKX3-1, NOS3, NOVA1, NR1H3, NSD3, OLR1, PAK2, PALD1, PALS1, PBRM1, PCDH9, PDLIM5, PHC2, PHF14, PICALM, PIK3R1, PKIA, PKN2, PLS1, POLE3, PRKAR1A, PSIP1, PTEN, RAB11FIP2, RAC1, RAD51, RAPGEF2, RBAK, RHEB, RHOA, RNF123, RPTOR, RUNX2, SAMHD1, SAP30L, SDCBP, SECISBP2, SEL1L, SELE, SH3PXD2A, SHANK2, SKI, SLC33A1, SLC35F2, SMAD1, SMAD2, SMAD3, SMAD4, SMAD5, SMARCA4, SOCS1, SOCS6, SOX6, SPI1, SSX2IP, STAT1, TAB2, TAF5L, TBC1D14, TBC1D8B, TBCA, TCF12, TERF1, TFAM, THRB, TLE4, TM6SF1, TOMM20, TP53INP1, TRAK1, TRIM32, TRIP13, TSHZ3, TSPAN14, TTF1, UBQLN1, UBTD2, UPF2, UQCRFS1, VHL, VPS18, VPS35L, WBP1L, WEE1, WWC1, YWHAZ, ZIC3, ZNF248, ZNF254, ZNF28, ZNF493, ZNF561, ZNF611, ZNF652, ZNF83
Column: mmc1.docx-0-Table_S1_target_genes_validated_and_regulated_by_the_expression_of_miRNAs_1

Genes (10): ADAM9, CRK, CXCL12, CYLD, MMP7, MYC, PTPN7, SLC45A3, SPRED1, VEGFA
Column: mmc1.docx-0-Table_S1_target_genes_validated_and_regulated_by_the_expression_of_miRNAs_3

Paper: PMC12887092
